Paper: PMC11749665 (part 1 of 8)
Source: Rummagene, which extracts columns of genes from supplementary tables. Genes are given as human symbols even where the study used another organism, and not in the table's order.

Column: lnac037_suppl_Supplementary_Figures.pdf-1-C0; lnac037_suppl_Supplementary_Figures.pdf-4-C0
Genes (10): C12orf57, C2, C3, C4A, C5, C6, C7, C9, PLAC8, SUPT20H

Column: lnac037_suppl_Supplementary_Figures.pdf-5-Unnamed_1
Genes (14): APOD, COL1A1, COL1A2, COL3A1, DCN, FSTL1, GEM, HNRNPA1, MFAP5, MGP, MT2A, PTMA, SOD2, STMN1

Column: lnac037_suppl_Supplementary_Table_S3.xlsx-scMarker-Fibroblast_COL1A1_high
Genes (1856): AASDHPPT, ABHD10, ABI2, ABITRAM, ACAA2, ACAN, ACAT2, ACP1, ACTA1, ACTB, ACTC1, ACTG1, ACTR10, ACTR1A, ADAM12, ADAM22, ADAMTS12, ADAMTS15, ADAMTS19, ADAMTS2, ADAMTS7, ADAMTS9, ADAMTSL3, ADCY1, ADGRA2, ADGRA3, ADGRL1, ADGRL2, ADGRL3, ADK, ADPRS, ADSL, AFAP1, AFG3L2, AFMID, AGAP1, AGTR2, AHCY, AHSP, AIF1, AIMP1, AKAP12, AKAP7, AKIP1, AKR1A1, AKR1B1, AKT2, ALCAM, ALDH18A1, ALDH7A1, ALKBH2, ALKBH7, ALX1, ALX4, AMOT, ANAPC10, ANAPC11, ANAPC13, ANAPC5, ANGPTL1, ANGPTL6, ANKRD50, ANOS1, ANP32A, ANTXR1, ANXA2, ANXA6, AP1S1, AP2A2, AP2S1, AP3B1, AP3S1, APEX1, APH1A, APMAP, APOO, ARCN1, ARF1, ARF4, ARF5, ARHGAP24, ARHGAP28, ARHGDIA, ARHGEF40, ARL1, ARL16, ARL3, ARLN, ARMC1, ARMCX2, ARMCX3, ARMH4, ARPC2, ARPC3, ARRDC3, ARSB, ARSK, ASB8, ASB9, ASPN, ASS1, ATG10, ATG12, ATOX1, ATP5F1A, ATP5F1C, ATP5F1D, ATP5F1E, ATP5IF1, ATP5MC1, ATP5MC2, ATP5MC3, ATP5ME, ATP5MF, ATP5MG, ATP5MJ, ATP5MK, ATP5PB, ATP5PD, ATP5PF, ATP5PO, ATP6V1F, ATP6V1G1, ATP8B2, ATRAID, ATXN10, ATXN7L3B, AUTS2, B3GALNT1, B3GALT6, B3GLCT, B4GALNT4, B4GALT2, BABAM1, BACE1, BACE2, BANF1, BASP1, BCCIP, BCL2, BCL7C, BEND5, BET1, BET1L, BEX3, BEX4, BIN1, BLCAP, BLOC1S1, BMP1, BMP3, BMP5, BMPR1A, BNIP1, BNIP3, BOC, BOD1, BOLA3, BPHL, BPI, BRD3, BRK1, BTBD3, BTF3, BTF3L4, BUB1B, C11orf58, C12orf57, C12orf76, C19orf38, C19orf53, C1D, C1QBP, C1QTNF2, C1QTNF3, C1QTNF4, C1QTNF6, C1orf122, C1orf198, C1orf54, C2orf76, C4orf46, C9orf85, CADM1, CALCRL, CALM3, CALR, CALU, CAMK2G, CAPN6, CARD19, CARM1, CASD1, CBX1, CBX3, CBX5, CBX6, CBY1, CCDC12, CCDC167, CCDC28B, CCDC34, CCDC8, CCDC88A, CCDC90B, CCNB1IP1, CCND1, CCND2, CCND3, CCS, CCT7, CCT8, CD164, CD63, CD99, CDC123, CDC23, CDC26, CDC34, CDC42, CDC42EP5, CDC6, CDCA4, CDCA7, CDH11, CDH18, CDH2, CDH8, CDK1, CDK4, CDK6, CDK8, CDKN1C, CDKN3, CDO1, CDON, CENPH, CENPK, CENPM, CENPN, CENPU, CENPW, CEP15, CEP41, CEP57L1, CEP78, CERS6, CETN2, CETN3, CFDP1, CFHR1, CFL1, CHCHD1, CHCHD2, CHCHD7, CHD2, CHD9, CHID1, CHLSN, CHN1, CHODL, CHRNA1, CHST14, CIAO2A, CIAO2B, CIAPIN1, CIBAR1, CILP2, CIRBP, CIRSR, CITED1, CKAP4, CKS1B, CLCN5, CLEC11A, CLK4, CLNS1A, CLPP, CLPS, CLPTM1L, CLPX, CMC1, CMTM3, CNMD, CNN2, CNN3, CNOT2, CNPY3, CNPY4, CNRIP1, CNTFR, CNTN1, CNTN3, CNTNAP2, COA1, COA3, COA4, COIL, COL11A1, COL11A2, COL12A1, COL15A1, COL16A1, COL1A1, COL1A2, COL21A1, COL24A1, COL26A1, COL27A1, COL2A1, COL3A1, COL4A1, COL4A2, COL5A1, COL5A2, COL5A3, COL6A6, COL8A2, COL9A1, COL9A2, COL9A3, COLGALT1, COMMD1, COMMD10, COMMD2, COMMD6, COPA, COPB1, COPB2, COPE, COPG1, COPS4, COPS6, COPS9, COPZ1, COPZ2, COQ5, COQ7, CORIN, COX16, COX20, COX4I1, COX5A, COX6A1, COX6B1, COX6C, COX7A2, COX7A2L, COX7B, COX7C, COX8A, CPA2, CPNE1, CRABP1, CRABP2, CRBN, CREB3L1, CRELD2, CRISPLD1, CRYL1, CRYZL1, CSE1L, CSNK2A1, CSNK2B, CSPG4, CSRNP3, CSRP2, CSTPP1, CTHRC1, CTNNBIP1, CTSK, CUL7, CWC15, CWC27, CYTL1, CZIB, DAAM2, DAB2, DACT1, DACT3, DAD1, DAG1, DAP3, DARS1, DBI, DCAF12L2, DCHS1, DCHS2, DCTD, DCTN2, DCTN3, DDAH1, DDB1, DDOST, DDX19A, DDX50, DECR1, DECR2, DEPDC7, DERA, DERL2, DGCR2, DGUOK, DHFR, DIPK1C, DKK2, DKK3, DLK1, DLX5, DMAC1, DMRT2, DNAAF9, DNAJC12, DNAJC15, DNAJC18, DNAJC9, DNM3, DNMT3A, DNTTIP1, DOCK1, DPCD, DPF2, DPH5, DPM2, DPY30, DPYSL3, DRAP1, DRG1, DTD1, DTL, DTWD1, DUSP11, DUSP12, DUT, DYNC1H1, DYNC1I2, DYNLL1, DYNLT1, EBF3, EBPL, ECH1, ECI2, ECRG4, EDA, EDF1, EDN3, EDNRA, EEF1A1, EEF1AKMT1, EEF1AKMT2, EEF1B2, EFEMP2, EFNA5, EFNB1, EGFL6, EHMT2, EI24, EID1, EIF2AK4, EIF2B2, EIF2B3, EIF2S2, EIF3E, EIF3F, EIF3H, EIF4B, EIF4E2, EIF4EBP1, EIF4G3, ELMO2, ELN, ELOB, ELP3, EMC10, EMC4, EMILIN1, EMILIN3, EML4, EMP3, EMX2, ENO1, ENO3, ENOPH1, ENOX1, ENPEP, ENPP2, ENPP6, ENY2, EPB41L2, EPHA3, EPHA4, EPHA7, EPHB2, EPHB3, EPHB4, EPRS1, EPYC, ERAL1, ERBB2, ERG28, ERGIC2, ERGIC3, ERH, ERI3, ERLEC1, ERLIN1, ESD, ETFA, ETV1, EVA1A, EVA1B, EXOSC1, EXOSC7, EXOSC8, EXOSC9, EXT1, EXT2, EXTL2, EYA4, FAAP20, FABP5, FABP7, FADS2, FAM110B, FAM171A1, FAM171B, FAM216A, FAM217B, FAM229B, FANCI, FAP, FARP1, FARSB, FAT1, FAT4, FBL, FBN2, FBXO17, FDFT1, FDPS, FGD1, FGF13, FGF18, FGFBP2, FGFR2, FGFR4, FH, FHL3, FIBIN, FIBP, FIP1L1, FITM1, FIZ1, FKBP10, FKBP14, FKBP3, FKBP7, FKBP8, FKBP9, FLNB, FLRT2, FLRT3, FMO1, FMOD, FNBP1L, FNDC1, FNDC5, FOXP2, FRA10AC1, FREM1, FRMD4A, FRRS1L, FRZB, FSCN1, FST, FSTL1, FSTL5, FTO, FXN, FXYD6, FZD1, FZD2, FZD8, G6PC3, GADD45GIP1, GALK1, GALNT11, GALNT17, GALNT2, GANAB, GAP43, GAPDH, GAS2, GCG, GDI1, GDI2, GEMIN6, GEMIN7, GET1, GFPT1, GGH, GINS2, GJC1, GLCE, GLG1, GLIPR2, GLMN, GLO1, GLT8D1, GLT8D2, GMNN, GMPS, GNAI1, GNAI3, GNAS, GNB4, GNG2, GNG5, GNL3, GNPDA2, GOLGB1, GOLT1B, GOSR1, GPC3, GPC4, GPC6, GPM6B, GPN1, GPR107, GPR162, GPR180, GPRASP2, GPRC5B, GPSM2, GPX7, GPX8, GRIA3, GRP, GSTA4, GSTM1, GSTM2, GSTP1, GTF2H5, GTF3C6, GUCA1A, GUSB, H1-0, H1-10, H2AZ2, H3-3A, H3-3B, H4C3, HAPLN1, HAUS1, HBA1, HBA2, HBB, HBG1, HBG2, HBM, HBS1L, HCFC2, HDAC2, HDAC9, HDHD5, HDIP1, HDLBP, HEBP1, HENMT1, HIC1, HIF3A, HIGD2A, HIKESHI, HILPDA, HINT1, HMG20A, HMGA2, HMGB1, HMGB2, HMGB3, HMGCS1, HMGN1, HMGN2, HMGN3, HMGXB4, HNRNPA1, HNRNPA1L3, HNRNPA3, HNRNPC, HNRNPD, HNRNPDL, HNRNPR, HOXA10, HOXA9, HOXC10, HOXC6, HOXC9, HOXD8, HPF1, HS6ST2, HSBP1, HSD17B10, HSP90B1, HSPA12B, HSPA13, IDH2, IER3IP1, IFNGR2, IFT20, IFT22, IFT27, IFT52, IFTAP, IGDCC4, IGF2, IGF2BP2, IGF2BP3, IGF2R, IGFBP2, IGSF10, IGSF3, IKBIP, IL11RA, IL17RD, IL1RAP, ILK, IMMP1L, IMPACT, IMPDH2, ING4, INHBA, INKA1, INS, INSIG2, IPO9, ISCA2, ISLR, ISY1, ITFG1, ITGA10, ITGB3BP, ITM2A, ITM2C, JAM3, JPT1, JTB, KARS1, KAZALD1, KBTBD7, KCNJ8, KCNMB2, KCNMB4, KCNQ2, KCTD12, KDELR1, KDELR2, KDELR3, KDM1A, KERA, KIAA0232, KIF2C, KIFAP3, KLF12, KLHDC10, KLHDC3, KLHL13, KLHL22, KLHL41, KNOP1, KRABD1, KRT10, KRTCAP2, KXD1, KYAT3, LAMA4, LAMB1, LAMC1, LAMTOR5, LAPTM4A, LCMT1, LDB2, LDHB, LDLRAD3, LDOC1, LEO1, LGALS1, LGI1, LGR4, LHFPL2, LIG3, LIMCH1, LIN52, LIX1, LMAN1, LMAN2L, LMNB2, LOX, LOXL2, LPAR1, LPAR4, LPCAT2, LRIG3, LRPAP1, LRRC17, LRRC37B, LRRC3B, LRRC4B, LRRC4C, LRRC75A, LRRN1, LRRN3, LSM1, LSM10, LSM2, LSM3, LSM4, LSM5, LSM6, LSM7, LSM8, LTAP1, LTV1, LUC7L, LUM, LURAP1L, LY6H, LYPD1, LYPLA2, LYRM4, LZIC, MAB21L1, MACROH2A2, MAD2L1, MAD2L2, MAGED1, MAGED2, MAGEF1, MAGEH1, MAGEL2, MAGOHB, MAMSTR, MANF, MAP1A, MAP1LC3C, MAP3K13, MAP4, MARCHF7, MARCKS, MARCKSL1, MARVELD1, MATN1, MATN2, MATN3, MATN4, MBIP, MBTPS1, MBTPS2, MCM2, MCM3, MCM4, MCM5, MCM6, MCRIP1, MCTS1, MCU, MDFI, MDH1, MDH2, MDK, MEA1, MED28, MED30, MED8, MEGF10, MEOX1, MEOX2, MEST, METRN, METTL21A, METTL5, METTL6, MEX3A, MEX3B, MFAP1, MFAP2, MGMT, MIA, MICOS13, MICU1, MID1, MIF, MKX, MLF2, MLLT11, MMAA, MMADHC, MME, MMP14, MMP16, MN1, MNAT1, MND1, MOCS2, MORF4L1, MORN4, MPPED2, MRC2, MRFAP1L1, MRGPRF, MRLN, MROH8, MRPL1, MRPL11, MRPL13, MRPL14, MRPL15, MRPL16, MRPL17, MRPL20, MRPL21, MRPL22, MRPL24, MRPL27, MRPL3, MRPL37, MRPL39, MRPL42, MRPL43, MRPL47, MRPL48, MRPL51, MRPL52, MRPL55, MRPL57, MRPL9, MRPS10, MRPS14, MRPS15, MRPS18A, MRPS18C, MRPS21, MRPS22, MRPS26, MRPS31, MRPS33, MSH2, MSMO1, MSTN, MT-ATP6, MT-CO1, MT-CO2, MT-CO3, MT-CYB, MT-ND1, MT-ND4, MT-ND5, MTA3, MTERF3, MTF2, MTG1, MTHFD1, MTIF3, MTLN, MTX2, MUS81, MXRA5, MYDGF, MYF5, MYF6, MYH10, MYL1, MYL11, MYL12A, MYL12B, MYL3, MYL4, MYL6, MYL6B, MYNN, MYOG, MZT2A, MZT2B, NAA38, NACA, NAGA, NAP1L1, NAV3, NBDY, NBEA, NCALD, NCAM2, NCDN, NDN, NDNF, NDUFA1, NDUFA10, NDUFA11, NDUFA12, NDUFA3, NDUFA6, NDUFA8, NDUFA9, NDUFAB1, NDUFAF2, NDUFAF8, NDUFB1, NDUFB11, NDUFB2, NDUFB3, NDUFB4, NDUFB5, NDUFB6, NDUFB8, NDUFC1, NDUFC2, NDUFS3, NDUFS4, NDUFS5, NDUFS6, NDUFS8, NDUFV3, NEDD4L, NEDD8, NEK6, NEK9, NELFCD, NELFE, NELL2, NENF, NES, NFIB, NGFR, NHLRC3, NHP2, NIBAN1, NID2, NIPSNAP1, NIPSNAP2, NIPSNAP3A, NKAIN4, NKIRAS2, NLGN2, NLGN4X, NME1, NME2, NME4, NNAT, NOL11, NONO, NOP10, NOPCHAP1, NOTCH3, NOVA1, NPAS3, NPIPA1, NPM1, NPM3, NPR3, NPW, NPY, NRBP1, NREP, NRK, NRM, NRN1, NRP2, NRXN1, NRXN2, NSD2, NSMCE2, NT5C3B, NT5DC2, NTF3, NTHL1, NTNG1, NUCB2, NUCKS1, NUDCD2, NUDT1, NUDT3, NUP37, NUTF2, NXN, NYNRIN, OGN, OLA1, OLFM2, OLFML1, OLFML2A, OLFML3, ORC6, OSR1, OSR2, OST4, OSTC, OXA1L, P3H1, P3H2, P3H3, P3H4, P4HA1, P4HA3, P4HB, PAFAH1B1, PAFAH1B3, PAICS, PAPSS1, PARK7, PARM1, PARP2, PARP4, PARVA, PAX7, PCBP4, PCCB, PCDH17, PCDH18, PCDH7, PCDH9, PCGF2, PCLAF, PCNA, PCOLCE, PCSK9, PDAP1, PDCD5, PDCD6, PDE7B, PDGFRL, PDHA1, PDHB, PDIA3, PDIA4, PDIA5, PDIA6, PDLIM2, PDRG1, PDS5B, PDZD11, PEAR1, PEG10, PEG3, PENK, PET100, PEX2, PEX5, PFDN1, PFDN4, PFN2, PGAM1, PGM1, PHAX, PHB1, PHB2, PHETA2, PHGDH, PHPT1, PI15, PIAS3, PIEZO2, PIGC, PIGK, PIN4, PIP4K2B, PJA1, PKDCC, PKIA, PLAC9, PLAG1, PLAGL1, PLCE1, PLCXD1, PLD1, PLD3, PLD5, PLEKHJ1, PLGRKT, PLK2, PLOD1, PLOD3, PLP1, PLPP5, PLPPR5, PLXNC1, PMF1, PNMA8A, POFUT1, POFUT2, POGLUT2, POGLUT3, POLD2, POLE2, POLR1D, POLR1H, POLR2C, POLR2E, POLR2G, POLR2H, POLR2I, POLR2J, POLR2K, POLR3D, POMP, POP7, POPDC3, POSTN, POU3F3, PPDPF, PPHLN1, PPIA, PPIB, PPIC, PPIE, PPIG, PPIH, PPIL3, PPME1, PPP1CA, PPP1R11, PPP2R1A, PPT1, PRAF2, PRDX2, PRDX4, PRICKLE1, PRKAG1, PRKG1, PRMT1, PRMT6, PROM1, PRPF39, PRPSAP2, PRRC1, PRRT2, PRRX1, PRSS35, PRTFDC1, PRXL2A, PSAT1, PSIP1, PSMA1, PSMA4, PSMA5, PSMA7, PSMB1, PSMB2, PSMB5, PSMB6, PSMB7, PSMC2, PSMC3, PSMD10, PSMD13, PSMD8, PSMG3, PTGFRN, PTH1R, PTK7, PTMS, PTN, PTPN14, PTPRD, PTRHD1, PTTG1, PTX3, PVALB, PWP1, PXDN, PXMP2, PYCR1, PYM1, R3HCC1, RAB11A, RAB11B, RAB1A, RAB2A, RAB34, RAB4A, RABAC1, RABEPK, RAC3, RACGAP1, RACK1, RAD1, RAD17, RAD51, RAE1, RAI14, RALA, RALY, RANBP1, RAP2C, RAPSN, RARB, RARG, RARS1, RARS2, RASL11B, RASSF2, RBFA, RBFOX2, RBIS, RBM3, RBM8A, RBMS2, RBMX, RBPJ, RBX1, RCBTB2, RCN1, RCN2, RCN3, RCOR2, RDH11, RECK, RELN, RFC2, RFC4, RFLNB, RFTN2, RFXANK, RGMA, RGMB, RGS10, RGS3, RHNO1, RHOBTB1, RHOC, RHOJ, RIOK2, RNASEH2A, RND1, RNF145, RNF150, RNF2, RNF24, RNF7, ROBO1, ROMO1, ROR1, RPA2, RPGRIP1L, RPL10, RPL10A, RPL11, RPL12, RPL13, RPL13A, RPL14, RPL15, RPL18, RPL18A, RPL19, RPL21, RPL22, RPL22L1, RPL23, RPL23A, RPL24, RPL26, RPL26L1, RPL27, RPL27A, RPL28, RPL29, RPL3, RPL30, RPL31, RPL32, RPL34, RPL35, RPL35A, RPL36, RPL36A, RPL37, RPL37A, RPL38, RPL39, RPL39L, RPL4, RPL41, RPL5, RPL6, RPL7, RPL7A, RPL7L1, RPL8, RPL9, RPLP0, RPLP1, RPLP2, RPN2, RPP30, RPS10, RPS11, RPS12, RPS13, RPS14, RPS15, RPS15A, RPS16, RPS17, RPS18, RPS19, RPS2, RPS20, RPS21, RPS23, RPS24, RPS25, RPS27, RPS27A, RPS28, RPS29, RPS3, RPS3A, RPS4X, RPS4Y1, RPS5, RPS6, RPS7, RPS8, RPS9, RPSA, RPSA2, RPUSD3, RRBP1, RRM2, RSBN1L, RSL1D1, RSRC1, RTCB, RTF1, RTKN, RTL8C, RTRAF, RUNX1T1, RUNX2, RXRG, S100A1, S100A11, S100B, SAE1, SAMM50, SAMTOR, SCARF2, SCFD1, SCG5, SCHIP1, SCN7A, SCUBE2, SCX, SDC3, SDF2, SDHAF3, SEC11A, SEC13, SEC23A, SEC24D, SEC61B, SEC61G, SEC62, SELENOF, SELENOH, SELENOW, SEMA3A, SEMA3D, SEMA5A, SEMA5B, SEMA6A, SEMA6D, SEPHS1, SEPTIN11, SEPTIN6, SEPTIN7, SEPTIN9, SERF2, SERINC2, SERPINH1, SERTAD4, SESN3, SETD5, SF3B2, SF3B3, SF3B5, SF3B6, SFRP2, SFXN1, SGCB, SGCD, SGCE, SH2D1A, SH3GL1, SH3GL3, SH3PXD2A, SHISA2, SHISA6, SHOX2, SIGMAR1, SIKE1, SIRAL1, SIVA1, SIX1, SKA2, SKIC8, SKP2, SLC16A9, SLC17A5, SLC1A3, SLC25A12, SLC25A26, SLC25A3, SLC25A6, SLC35B1, SLC35B3, SLC39A1, SLC39A7, SLC44A2, SLC7A10, SLIRP, SLITRK5, SLN, SMAD1, SMAD5, SMAP1, SMARCA1, SMARCA4, SMARCB1, SMC2, SMC3, SMDT1, SMIM26, SMIM8, SMO, SNAPIN, SND1, SNF8, SNORC, SNRNP200, SNRNP27, SNRNP35, SNRPA, SNRPA1, SNRPB2, SNRPC, SNRPD1, SNRPD2, SNRPD3, SNRPE, SNRPF, SNRPG, SNU13, SNX17, SNX2, SNX3, SNX6, SNX7, SOBP, SON, SORCS2, SOSTDC1, SOX11, SOX4, SPAG16, SPAG7, SPARC, SPATS2, SPATS2L, SPC25, SPCS1, SPIN1, SPIN2A, SPIN4, SPINT2, SPRED1, SPRY1, SPRY4, SPSB4, SQLE, SRGAP3, SRI, SRM, SRP14, SRP9, SRPX2, SRSF11, SRSF12, SRSF9, SSBP1, SSBP2, SSBP4, SSNA1, SSR1, SSR2, SSR4, ST3GAL2, ST6GAL2, ST6GALNAC3, STAMBPL1, STARD4, STC2, STK26, STMN1, STMN2, STMP1, STOML1, STOML2, STOX2, STT3A, STX10, STX5, STX6, SUB1, SUCLG1, SULF2, SULT1E1, SUMO1, SUMO2, SUPT16H, SUPT20H, SVBP, SWI5, SYCE1L, SYNGR1, TAF11, TAF12, TBC1D7, TBCA, TBCB, TBX15, TBX18, TCAF1, TCEA2, TCEAL5, TCEAL7, TCEAL8, TCEAL9, TCF12, TCF25, TCF3, TCF4, TCF7L1, TCF7L2, TCTN3, TEAD2, TENM1, TENM2, TENM3, TENM4, TENT5A, TET1, TGFB3, TGFBI, THBS3, THBS4, THG1L, THSD4, THY1, TIA1, TIAL1, TIMCC, TIMM13, TIMM17B, TIMM21, TIMM22, TIMM8B, TIMM9, TK1, TM2D3, TM9SF4, TMA16, TMA7, TMED1, TMED3, TMED4, TMED9, TMEFF2, TMEM101, TMEM11, TMEM119, TMEM126A, TMEM128, TMEM130, TMEM132A, TMEM134, TMEM147, TMEM167A, TMEM170A, TMEM200C, TMEM216, TMEM223, TMEM237, TMEM254, TMEM258, TMEM26, TMEM263, TMEM39A, TMEM39B, TMEM59L, TMEM9, TMPO, TMSB10, TMTC2, TNC, TNFRSF10D, TNFRSF19, TNMD, TNNC2, TNNI2, TNS3, TOMM22, TOX, TP53I13, TP53I3, TPI1, TPPP3, TPRKB, TPT1, TRAP1, TRAPPC2L, TRAPPC3, TRIB2, TRIL, TRIM13, TRIP6, TRMT11, TRMT112, TRO, TRPM4, TRPS1, TSEN15, TSG101, TSLIG3A, TSPAN11, TSPAN12, TSPAN3, TSPAN5, TSPAN6, TSPAN9, TSPYL5, TTC3, TTC9C, TTK, TTYH2, TTYH3, TUBA1A, TUBA1B, TUBB, TUBB2B, TUBE1, TUSC3, TWIST1, TWIST2, TWSG1, TXN, TXN2, TXNDC12, TXNDC17, TXNL4A, TYMS, TYRO3, UBA3, UBA52, UBAC2, UBB, UBE2C, UBE2E3, UBE2I, UBE2L3, UBE2T, UBE2V2, UBFD1, UBL5, UBLCP1, UBTF, UCHL1, UCMA, UFC1, UFSP2, UGGT2, UGT3A2, UQCC2, UQCC3, UQCC6, UQCR10, UQCR11, UQCRFS1, UQCRH, UQCRHL, UQCRQ, URM1, UROD, USP11, UXS1, VBP1, VCAM1, VCAN, VCF2, VCL, VDAC1, VDAC3, VIM, VLDLR, VPS35, VPS72, VRK1, VSTM4, VWA1, WDR18, WDR33, WLS, XIAP, XPNPEP1, XPO1, XRCC1, XRCC6, XXYLT1, YAE1, YBEY, YIF1A, YIPF3, YIPF5, YWHAE, ZBED3, ZBED8, ZC2HC1A, ZC3H7B, ZC3HC1, ZCCHC3, ZCCHC9, ZCRB1, ZDHHC17, ZDHHC9, ZFHX4, ZIC1, ZIC4, ZMYM3, ZNF185, ZNF22, ZNF251, ZNF292, ZNF32, ZNF385D, ZNF428, ZNF521, ZNF618, ZNF677, ZNF706, ZNF711, ZNF827, ZNF84, ZNF93, ZNHIT1, ZSWIM7, ZWILCH, ZWINT

Column: lnac037_suppl_Supplementary_Table_S3.xlsx-scMarker-Mesenchymal_cell
Genes (1782): A2M, AAAS, AADAT, AAK1, AASDH, AASDHPPT, ABHD10, ABI2, ABRACL, ACAA2, ACAT2, ACIN1, ACP1, ACTB, ACTG1, ACTG2, ACTL6A, ACTR10, ACYP1, ADAM28, ADAMTS12, ADGRA2, ADGRG6, ADGRL1, ADGRL2, ADH5, ADSL, AGBL5, AGTR2, AHI1, AK2, AKAP8L, AKAP9, ALCAM, ALDH1A2, ALDH7A1, AMHR2, ANAPC10, ANAPC11, ANAPC13, ANAPC15, ANGPT1, ANKRD26, ANKRD37, ANKRD50, ANLN, ANP32A, ANP32B, ANP32E, AP1S1, AP1S2, AP2S1, APEX1, APIP, APOO, ARF5, ARFGAP2, ARHGAP11A, ARHGAP15, ARHGAP28, ARHGEF17, ARID1A, ARID4A, ARL16, ARL3, ARL4A, ARL5B, ARL6IP1, ARL6IP6, ARLN, ARMC1, ARMC8, ARRDC3, ASF1A, ASF1B, ASH2L, ASPM, ATAD2, ATAT1, ATF6B, ATG10, ATIC, ATL2, ATN1, ATOX1, ATP1A2, ATP2B1, ATP5F1A, ATP5F1B, ATP5F1C, ATP5F1E, ATP5IF1, ATP5MC1, ATP5MC2, ATP5MC3, ATP5ME, ATP5MF, ATP5MG, ATP5MJ, ATP5PB, ATP5PF, ATP5PO, ATP6V1G1, ATP8A2, ATRNL1, ATRX, ATXN7L3B, AURKA, AURKB, BABAM1, BAMBI, BANF1, BARD1, BAZ2B, BBX, BCCIP, BCL2L12, BCL7C, BCLAF1, BEX1, BEX2, BEX3, BEX4, BIRC5, BLMH, BMP4, BMP5, BNIP3L, BRD3, BRD8, BRIP1, BRK1, BTF3, BTF3L4, BTG2, BUB1, BUB1B, BUB3, BUD31, BZW2, C11orf58, C1D, C1orf52, C1orf54, C20orf96, C21orf58, C4orf33, C4orf46, CACYBP, CADM1, CALM2, CALM3, CAMK4, CASP6, CBX1, CBX3, CBX5, CCAR1, CCBE1, CCDC12, CCDC14, CCDC152, CCDC167, CCDC28B, CCDC34, CCDC59, CCDC68, CCDC73, CCDC77, CCDC82, CCDC88A, CCNA2, CCNB1, CCNB1IP1, CCNB2, CCND1, CCNG2, CCNL1, CCS, CCT2, CCT3, CCT4, CCT5, CCT6A, CCT7, CCT8, CD24, CD4, CDC123, CDC20, CDC23, CDC25C, CDC45, CDC5L, CDC6, CDC7, CDCA3, CDCA4, CDCA5, CDCA7, CDCA7L, CDCA8, CDH11, CDK1, CDK11B, CDK2, CDK4, CDK6, CDKN1B, CDKN3, CEBPZ, CENPA, CENPE, CENPF, CENPH, CENPK, CENPM, CENPN, CENPO, CENPQ, CENPU, CENPV, CENPW, CEP164, CEP295, CEP41, CEP43, CEP57, CEP57L1, CEP70, CEP78, CEP95, CERS6, CETN2, CETN3, CFAP20, CFDP1, CFL1, CHCHD1, CHCHD3, CHCHD7, CHD2, CHD4, CHD6, CHD7, CHD9, CHEK1, CHN1, CHORDC1, CHST2, CHTF18, CHTOP, CIAO2A, CIAPIN1, CIB2, CIBAR1, CIP2A, CIRBP, CIRSR, CISD2, CKAP2, CKAP2L, CKAP4, CKAP5, CKS1B, CKS2, CLCN5, CLDN10, CLHC1, CLK1, CLK4, CLNS1A, CLPS, CLSPN, CLSTN1, CMC2, CMSS1, CNN2, CNOT10, CNOT2, CNOT7, CNRIP1, CNTLN, CNTRL, COA1, COA3, COIL, COL13A1, COL21A1, COL27A1, COL3A1, COL4A2, COL4A5, COL9A1, COMMD1, COMMD10, COMMD2, COMMD4, COPB1, COPE, COPS4, COPS5, COPS6, COPS9, COPZ1, COQ5, COQ7, COX20, COX6B1, COX6C, COX7A2, COX7B, COX7C, COX8A, COXFA4, CPA2, CPAMD8, CPAP, CPNE1, CPSF3, CRBN, CREB1, CREB3L4, CRISPLD1, CRMP1, CRYM, CRYZL1, CSE1L, CSNK2A1, CSNK2B, CSTF3, CSTPP1, CTDNEP1, CTDSPL, CTDSPL2, CTNND1, CTSC, CTSV, CUEDC2, CUTA, CWC15, CWC27, CWF19L2, CYB5B, CYCS, CYTL1, CYYR1, DAAM2, DACH1, DACT1, DACT3, DARS1, DBF4, DCAF7, DCK, DCP1A, DCP2, DCPH1, DCTN2, DCTN3, DDAH2, DDX1, DDX18, DDX46, DDX50, DECR1, DEFB1, DEK, DENR, DEPDC1, DEPDC1B, DFFA, DGUOK, DHFR, DHX40, DHX9, DIAPH3, DIP2C, DIPK2A, DIRAS3, DLGAP5, DMAC1, DMTF1, DNAJA1, DNAJB1, DNAJB4, DNAJC12, DNAJC15, DNAJC7, DNAJC8, DNAJC9, DNMT1, DNMT3A, DPCD, DPF2, DPM2, DPP10, DPY30, DSN1, DTL, DTWD1, DTYMK, DUSP12, DUT, DYNC1I2, DYNC2LI1, DYNLL1, DYNLT1, DYNLT2B, DYRK4, E2F8, EAPP, EBP, ECH1, ECI2, ECT2, EDNRA, EEF1A1, EEF1AKMT2, EEF1B2, EEF1E1, EFNA5, EFTUD2, EGR2, EIF2B3, EIF3D, EIF3E, EIF3H, EIF3K, EIF3L, EIF3M, EIF4A2, EIF4E2, EIF5B, ELOB, ELP6, EMC2, EMCN, EMILIN1, EML4, ENAH, ENC1, ENO1, ENPP2, ENSA, ENY2, EPC1, EPCAM, EPHA7, EPHB3, EPM2AIP1, ERAL1, ERF, ERG28, ERGIC2, ERH, ERI3, ERP29, ESCO2, ESD, ESF1, ETFA, ETV1, ETV3, EWSR1, EXOSC7, EXOSC8, EXOSC9, EXTL2, EZH2, F2R, FABP5, FADS2, FAM133B, FAM161A, FAM162B, FAM171A1, FAM32A, FAM53C, FANCI, FANCL, FARP1, FARSB, FAT1, FAT3, FAU, FBL, FBLIM1, FBN2, FBN3, FBXL12, FBXO17, FBXO21, FBXO5, FDPS, FEN1, FGFR4, FHOD1, FIP1L1, FKBP3, FKBP7, FLRT3, FLVCR1, FMC1, FNBP1L, FOS, FOSB, FOXF1, FOXF2, FOXM1, FOXP2, FREM1, FREM2, FRG1, FSCN1, FUBP1, FUNDC1, FUS, FXR1, FXYD2, FXYD6, FZD1, FZD3, G2E3, GABARAP, GALT, GAPDH, GARRE1, GAS2L3, GATA4, GATA5, GATB, GATC, GATM, GDF10, GEMIN2, GGCT, GGH, GHRL, GINS1, GINS2, GINS4, GJA5, GLMN, GLO1, GLOD4, GLRX3, GMNN, GNAI1, GNB4, GNG2, GNG5, GNPAT, GOSR1, GPALPP1, GPC3, GPC6, GPM6B, GPN1, GPX7, GRHPR, GSE1, GSTA4, GSTM1, GSTM5, GSTP1, GTF2F1, GTF2F2, GTF2H5, GTF3C6, GTSE1, GUCY1A1, GUCY1B1, GYG1, H1-0, H1-10, H2AZ1, H2AZ2, H2BC21, H2BC9, H3-3A, H3-3B, H4C11, H4C3, HACD3, HADH, HADHB, HAT1, HAUS1, HDAC1, HDAC2, HDIP1, HELLS, HERC2, HES1, HHIP, HIBCH, HIC1, HIF3A, HIGD2A, HIKESHI, HILPDA, HINT1, HJURP, HLTF, HMBOX1, HMG20A, HMGA2, HMGB1, HMGB2, HMGB3, HMGCS1, HMGN1, HMGN2, HMGN3, HMGN5, HMGXB4, HMMR, HNRNPA0, HNRNPA1, HNRNPA1L3, HNRNPA2B1, HNRNPA3, HNRNPC, HNRNPD, HNRNPDL, HNRNPH3, HNRNPK, HNRNPL, HNRNPLL, HNRNPM, HNRNPR, HNRNPU, HNRNPUL1, HOPX, HOXA3, HOXA5, HOXB2, HOXB3, HOXB4, HOXB5, HOXB6, HP1BP3, HPF1, HPRT1, HSBP1, HSD17B10, HSF2, HSP90AA1, HSP90AB1, HSPA13, HSPA1A, HSPA4, HSPA8, HSPD1, HSPE1, HTATSF1, ICE2, ID1, ID3, IDH2, IDH3B, IER3IP1, IFI27L1, IFT22, IFT25, IFT52, IFT81, IFTAP, IGF2BP1, IGF2BP2, IGF2BP3, IK, ILF2, ILF3, IMMP1L, IMMT, IMPACT, IMPDH2, ING3, ING4, INIP, INS, INTS12, INTS3, IP6K2, IPO9, IRF1, IRS1, ISOC1, ISY1, ITGA1, ITGA8, ITGAE, ITGB3BP, ITM2C, JPT1, KANK2, KANSL2, KAT6B, KATNBL1, KCNK3, KCTD12, KHDRBS1, KIAA0232, KIAA1549, KIAA1586, KIDINS220, KIF11, KIF14, KIF15, KIF18A, KIF18B, KIF20A, KIF20B, KIF23, KIF2C, KIF4A, KIFC1, KLF3, KLHDC3, KLHDC8A, KLHL22, KLHL23, KMT2A, KMT2E, KNL1, KNOP1, KNSTRN, KPNA2, KPNB1, KRABD1, LANCL2, LAPTM4B, LARP7, LBR, LDHB, LDOC1, LEF1, LEO1, LHX9, LIG1, LIN52, LMNB1, LMNB2, LMO4, LOXL2, LPAR4, LPAR6, LPL, LRRC17, LRRC75A, LSM2, LSM3, LSM4, LSM5, LSM6, LSM7, LSM8, LTA4H, LUC7L, LUC7L2, LUC7L3, LURAP1L, LYPLA1, LYRM4, MACROH2A1, MACROH2A2, MAD2L1, MAD2L2, MAGED1, MAGED2, MAGEH1, MAGOH, MAGOHB, MAP2, MAP3K1, MAP3K12, MAP3K13, MAP4, MAP9, MARCHF6, MARCHF7, MARCKS, MARCKSL1, MAT2B, MATR3, MAZ, MBD4, MBIP, MCM2, MCM3, MCM4, MCM5, MCM6, MCM7, MCTS1, MDFI, MDH1, MDK, MEA1, MECOM, MED28, MED4, MED6, MEF2C, MEIS1, MEIS2, MELK, MEOX2, MEST, METAP2, METTL17, MEX3A, MFAP1, MFAP2, MFF, MGME1, MICU1, MIS18A, MIS18BP1, MKI67, MLF1, MLF2, MLH1, MLLT10, MLLT11, MLXIP, MND1, MNS1, MOB4, MORC2, MORF4L1, MOXD1, MPHOSPH6, MPHOSPH8, MRFAP1L1, MROH8, MRPL1, MRPL11, MRPL13, MRPL14, MRPL15, MRPL16, MRPL18, MRPL19, MRPL21, MRPL22, MRPL27, MRPL32, MRPL39, MRPL42, MRPL43, MRPL45, MRPL47, MRPL48, MRPL50, MRPL51, MRPL57, MRPL9, MRPS14, MRPS18B, MRPS21, MRPS31, MRPS35, MRPS5, MRPS6, MRPS9, MSH2, MSH6, MSI2, MT-ATP6, MT-ATP8, MT-CO1, MT-CO2, MT-CO3, MT-ND4, MT-ND6, MT3, MTA3, MTCH2, MTF2, MTHFD1, MTREX, MTRFR, MTX2, MUS81, MXD3, MYBL2, MYH10, MYL6, MYL6B, MYLK, MYNN, MYO10, MYO15B, MYO1B, MZT1, MZT2A, MZT2B, N4BP2, N4BP2L2, NAALAD2, NACA, NAE1, NAP1L1, NAP1L4, NARF, NASP, NBDY, NCAM1, NCAPD2, NCAPG, NCAPG2, NCAPH, NCOR1, NDC80, NDUFA1, NDUFA10, NDUFA11, NDUFA12, NDUFA13, NDUFA3, NDUFA5, NDUFA6, NDUFA8, NDUFA9, NDUFB11, NDUFB2, NDUFB3, NDUFB4, NDUFB6, NDUFB8, NDUFC1, NDUFC2, NDUFS2, NDUFS3, NDUFS4, NDUFS5, NDUFS6, NDUFS8, NDUFV3, NEDD1, NEDD4L, NEDD8, NEK2, NELFCD, NELL1, NEMF, NEO1, NEURL1B, NFYC, NGDN, NHP2, NID2, NIPSNAP1, NIPSNAP3A, NKAIN4, NKD1, NKIRAS2, NKTR, NLGN4X, NME1, NME4, NME7, NMT1, NNAT, NONO, NOP56, NOP58, NOTCH3, NPIPA1, NPM1, NPM3, NPNT, NPR3, NPY, NR2F1, NR2F2, NRDC, NRDE2, NREP, NRK, NRM, NSA2, NSD2, NSD3, NSG1, NSL1, NSMCE2, NT5C2, NT5DC2, NTHL1, NUBPL, NUCKS1, NUCLEOLIN, NUDCD2, NUDT1, NUDT15, NUDT21, NUDT3, NUDT4, NUDT5, NUF2, NUMA1, NUP107, NUP160, NUP37, NUP54, NUP62, NUP85, NUP93, NUSAP1, NUTF2, NYNRIN, OARD1, OAZ2, OCIAD2, OIP5, OLA1, OLFML3, ORC3, ORC4, ORC5, ORC6, ORMDL1, OSGEP, OST4, OSTC, OTUB1, PA2G4, PAAF1, PABPC1, PABPN1, PAF1, PAFAH1B1, PAFAH1B3, PAG1, PAICS, PAIP2, PALD1, PAPOLA, PAPSS1, PARD3, PARK7, PARP1, PARP2, PARP4, PARPBP, PBK, PBX1, PCDH17, PCDH18, PCDH7, PCDH9, PCLAF, PCM1, PCNA, PCNX4, PDAP1, PDHA1, PDHB, PDIA6, PDK1, PDRG1, PDS5B, PDZD11, PEAR1, PEG10, PEG3, PET100, PFDN1, PFDN4, PFN2, PGAP1, PGK1, PHACTR4, PHAX, PHB1, PHF14, PHF3, PHF5A, PHF6, PHGDH, PHIP, PHPT1, PIEZO2, PIGC, PIGF, PIH1D1, PIMREG, PIN4, PJA1, PKDCC, PKN2, PKP4, PLAC1, PLAG1, PLAT, PLCG1, PLEKHH2, PLK1, PLK2, PLK4, PMF1, PMS1, PNISR, PNKD, PNMA1, PNN, POLB, POLD2, POLD3, POLDIP3, POLE2, POLR1D, POLR1H, POLR2B, POLR2C, POLR2E, POLR2G, POLR2I, POLR2J, POLR2K, POLR2M, POP7, POSTN, PPA2, PPDPF, PPHLN1, PPIA, PPID, PPIE, PPIG, PPIH, PPIL3, PPM1K, PPP1R12A, PPP1R3C, PPP2R1A, PPWD1, PRC1, PRDX2, PRDX3, PRIM1, PRKAR2B, PRKCB, PRKDC, PRKG1, PRKRA, PRMT1, PRMT5, PROM1, PRP4K, PRPF3, PRPF31, PRPF38A, PRPF38B, PRPF39, PRPF4, PRPF40A, PRPF6, PRPSAP2, PRR11, PRRC2B, PRRC2C, PRSS35, PRTFDC1, PRXL2A, PSAT1, PSIP1, PSMA1, PSMA2, PSMA3, PSMA4, PSMA5, PSMA7, PSMB1, PSMB2, PSMB3, PSMB5, PSMB6, PSMB7, PSMC1, PSMC3, PSMC3IP, PSMC6, PSMD1, PSMD10, PSMD13, PSMD14, PSMD4, PSMF1, PSRC1, PTBP1, PTCD3, PTCH1, PTGES3, PTGR1, PTH1R, PTK7, PTMA, PTMS, PTN, PTOV1, PTPA, PTPRD, PTPRK, PTRHD1, PTTG1, PWP1, PXDN, PXMP2, RAB11A, RAB11B, RAB13, RAB34, RAC1, RACGAP1, RACK1, RAD1, RAD17, RAD21, RAD51, RAD51AP1, RAD51C, RAE1, RALY, RAN, RANBP1, RARB, RASL11B, RASL12, RBBP4, RBBP7, RBFOX2, RBIS, RBM17, RBM23, RBM25, RBM26, RBM39, RBM42, RBM48, RBM5, RBM8A, RBMX, RBMX2, RBP1, RBPJ, RBX1, RCBTB2, RCC1, RCC2, RCHY1, RCN2, RCOR1, RELN, REN, RFC1, RFC2, RFC3, RFC4, RFC5, RFXANK, RGS2, RHNO1, RIC8B, RIDA, RMI1, RNASE1, RNASEH2A, RNASEH2B, RNF122, RNF150, RNF26, RNF44, RNF5, RNF7, RNPS1, RO60, ROBO2, ROMO1, ROR1, RPA1, RPA2, RPA3, RPAIN, RPL10, RPL10A, RPL11, RPL13, RPL13A, RPL14, RPL15, RPL18, RPL18A, RPL19, RPL21, RPL22, RPL23, RPL23A, RPL24, RPL26, RPL26L1, RPL27, RPL27A, RPL28, RPL29, RPL3, RPL30, RPL31, RPL32, RPL34, RPL35, RPL35A, RPL36, RPL36A, RPL37, RPL37A, RPL38, RPL39, RPL39L, RPL4, RPL41, RPL5, RPL6, RPL7, RPL7A, RPL7L1, RPL8, RPL9, RPLP0, RPLP1, RPLP2, RPP30, RPS10, RPS11, RPS12, RPS13, RPS14, RPS15, RPS15A, RPS16, RPS17, RPS18, RPS19, RPS2, RPS20, RPS21, RPS23, RPS24, RPS25, RPS26, RPS27, RPS27A, RPS28, RPS29, RPS3, RPS3A, RPS4X, RPS5, RPS6, RPS7, RPS8, RPS9, RPSA, RPSA2, RRM1, RRM2, RSBN1L, RSF1, RSPO2, RSRC2, RTCB, RTF1, RTKN2, RTL8C, RTRAF, RUVBL1, RUVBL2, S1PR1, SAAL1, SACK1D, SAE1, SAMD11, SAMM50, SAMTOR, SCGB3A2, SCLT1, SCOC, SDHAF3, SDHAF4, SELENOH, SELENOK, SEMA3A, SEMA3D, SENP7, SEPHS1, SEPTIN11, SEPTIN7, SEPTIN9, SERINC5, SERTAD1, SET, SETD5, SF3A2, SF3A3, SF3B1, SF3B3, SF3B4, SF3B5, SF3B6, SFPQ, SGO1, SGO2, SH3BGRL, SHCBP1, SHISA3, SINHCAF, SIVA1, SKA2, SKA3, SKP1, SKP2, SLC25A11, SLC25A17, SLC25A29, SLC25A3, SLC25A36, SLC25A40, SLC25A5, SLC25A6, SLC35A1, SLC35B4, SLC39A10, SLC40A1, SLC7A3, SLF1, SLF2, SLITRK6, SLTM, SMAD5, SMARCA1, SMARCA4, SMARCA5, SMARCAD1, SMARCB1, SMARCC1, SMARCE1, SMC1A, SMC2, SMC3, SMC4, SMIM26, SMIM30, SMIM8, SMNDC1, SMS, SMTN, SNAI2, SNAPC3, SNCA, SNRNP200, SNRNP25, SNRNP27, SNRNP35, SNRNP40, SNRNP70, SNRPA, SNRPA1, SNRPB, SNRPB2, SNRPC, SNRPD1, SNRPD2, SNRPD3, SNRPE, SNRPF, SNRPG, SNRPN, SNU13, SNW1, SNX32, SNX6, SON, SOSTDC1, SOX11, SOX4, SPAG16, SPAG5, SPAG7, SPATS2, SPC24, SPC25, SPDL1, SPECC1L, SPIN1, SPINK1, SPINT2, SPRR2F, SPTSSA, SREK1, SREK1IP1, SRP14, SRP72, SRP9, SRRM1, SRSF1, SRSF10, SRSF11, SRSF2, SRSF3, SRSF7, SRSF9, SS18L1, SSB, SSBP1, SSBP2, SSBP3, SSR2, SSRP1, ST13, ST6GALNAC3, STAU2, STING1, STMN1, STOML2, STRAP, SUB1, SUCLA2, SUCLG1, SUGP2, SUGT1, SULT1C4, SULT1E1, SUMO1, SUMO2, SUPT16H, SUPT20H, SUPT4H1, SVBP, SYNCRIP, SYNE2, TACC3, TAF11, TAF15, TAF1D, TAF3, TAF7, TARDBP, TATDN1, TBC1D31, TBC1D7, TBCA, TBCB, TBX2, TBX4, TBX5, TCAF1, TCEAL5, TCEAL7, TCEAL8, TCEAL9, TCERG1, TCF12, TCF21, TCF25, TCF3, TCIM, TCOF1, TCP1, TDG, TDO2, TEAD2, TET1, TEX30, TFDP2, TGFB1I1, TGIF2, THOC2, THOC3, THRAP3, THSD7A, THYN1, TIA1, TIAL1, TIMCC, TIMELESS, TIMM13, TIMM17B, TIMM21, TIMM8B, TK1, TLE2, TMA16, TMA7, TMEM107, TMEM131L, TMEM18, TMEM216, TMEM218, TMEM237, TMEM256, TMEM258, TMEM9, TMEM97, TMEM98, TMPO, TMSB10, TMSB15A, TMSB4X, TMTC2, TNC, TNFRSF19, TNRC6B, TNRC6C, TNS3, TOMM22, TOP2A, TOP2B, TOX3, TOX4, TP53, TPGS2, TPI1, TPM1, TPM4, TPR, TPRKB, TPX2, TRA2A, TRA2B, TRAF7, TRAPPC1, TRIM13, TRIM28, TRIM44, TRIP13, TRMT112, TRO, TROAP, TSC1, TSC22D1, TSG101, TSHZ3, TSN, TSPAN13, TSPAN6, TTC3, TTF1, TTK, TTYH3, TUBA1A, TUBA1B, TUBB, TUBG1, TUBGCP3, TUG1, TUSC3, TUT4, TXN2, TXNDC17, TXNL1, TYMS, TYRO3, U2SURP, UBA3, UBB, UBE2C, UBE2E1, UBE2E3, UBE2I, UBE2N, UBE2T, UBE2V2, UBL5, UBLCP1, UBTF, UBXN7, UFD1, UHRF2, UNC119, UNC5B, UNC5C, UNG, UNK, UPF2, UPF3A, UPF3B, UQCC2, UQCC3, UQCR10, UQCRC2, UQCRH, UQCRHL, UQCRQ, USP1, USP11, USP8, VBP1, VCAN, VDAC1, VDAC2, VDAC3, VPS25, VPS28, VPS35, VPS72, VRK1, VSTM4, VTA1, WDR33, WDR41, WDR54, WDR83OS, WNT2, WSB1, XPNPEP1, XPO1, XRCC1, XRCC5, XRCC6, XRN2, YAE1, YLPM1, YTHDC1, YWHAE, ZBED5, ZBED8, ZBTB35, ZC2HC1A, ZC3H13, ZC3H14, ZC3H15, ZC3H7B, ZC3H8, ZCCHC10, ZCCHC17, ZCCHC3, ZCCHC9, ZCRB1, ZDHHC6, ZEB2, ZFAND2A, ZFAND6, ZKSCAN1, ZMYM2, ZMYM3, ZMYND8, ZNF146, ZNF207, ZNF22, ZNF254, ZNF292, ZNF300, ZNF326, ZNF385D, ZNF426, ZNF428, ZNF431, ZNF503, ZNF516, ZNF518A, ZNF532, ZNF618, ZNF677, ZNF704, ZNF711, ZNF714, ZNF738, ZNF793, ZNF814, ZNF827, ZNF93, ZNG1A, ZNHIT3, ZRANB2, ZSWIM7, ZWILCH, ZWINT, ZYG11B
